Paper: PMC12230474
Source: Rummagene, which extracts columns of genes from supplementary tables. Genes are given as human symbols even where the study used another organism, and not in the table's order.

Column: mmc2.xls-ST1-Unnamed_1
Genes (1895): ABCA10, ABCA4, ABCA5, ABCA8, ABCA9, ABCB1, ABCB5, ABCD2, ABCG1, ABCG4, ABLIM2, ABRA, ABTB2, ACACB, ACADL, ACAN, ACAP1, ACE, ACKR1, ACKR5, ACP5, ACSBG1, ACSM3, ACTG2, ACVR1C, ADAD2, ADAM11, ADAM12, ADAM8, ADAMDEC1, ADAMTS1, ADAMTS12, ADAMTS14, ADAMTS15, ADAMTS16, ADAMTS18, ADAMTS4, ADAMTS5, ADAMTS6, ADAMTS9, ADARB2, ADCYAP1R1, ADD2, ADGRB3, ADGRD2, ADGRE1, ADGRE2, ADGRE3, ADGRG3, ADGRL3, ADGRL4, ADH1A, ADH1B, ADH1C, ADHFE1, ADIPOQ, ADM2, ADORA2B, ADRA1D, ADRA2A, ADRA2C, ADRB1, ADTRP, AGAP2, AGBL4, AGMAT, AGTR1, AIF1L, AIM2, AIRE, AKAP19, AKR1B10, AKR1C1, AKR1C2, ALAD, ALDH1A1, ALDH1A2, ALDH1L1, ALDH2, ALDH3A1, ALDOC, ALK, ALKAL2, ALPK2, ALX1, ALX3, AMBP, AMER2, AMHR2, AMPD1, AMPD3, AMTN, AMZ1, ANGPT2, ANGPT4, ANGPTL1, ANGPTL4, ANGPTL5, ANGPTL7, ANK1, ANKFN1, ANKRD18A, ANKRD37, ANKRD45, ANKRD53, ANKRD55, ANO9, ANPEP, ANXA3, ANXA8, ANXA8L1, AOC2, AOX1, APBA2, APC2, APCDD1, APCDD1L, APELA, APOA1, APOBEC3A, APOBEC3H, APOBR, APOC1, APOC2, APOD, AQP4, AQP7, AQP7B, AQP9, ARC, AREG, ARHGEF37, ARL4C, ARMC3, ARNT2, ART1, ART3, ASB2, ASGR1, ASIC4, ASPA, ASPG, ASPHD1, ASPHD2, ASPM, ASPN, ASPNAT, ASTN1, ASXL3, ATF3, ATOH8, ATP10B, ATP1A2, ATP1A4, ATP1B1, ATP1B2, ATP6V0D2, ATP6V1B1, ATP8A1, ATRNL1, AUTS2, AVPR1A, AZGP1, AZU1, B3GALT1, B3GALT5, B3GAT1, B3GNT3, B4GALNT4, BAALC, BAIAP2L1, BAMBI, BARX2, BCAT1, BCL11B, BCO1, BDKRB1, BDKRB2, BEGAIN, BEND5, BHLHA15, BICDL1, BIN2, BLK, BLM, BMAL1, BMAL2, BMP3, BMP7, BMP8A, BOC, BRINP2, BRINP3, BRSK2, BTC, BTG2, BTLA, BTNL8, BTNL9, BUB1, C11orf96, C16orf54, C16orf89, C1QL3, C1QTNF9, C22orf31, C2CD4D, C2orf72, C3, C4BPA, C4BPB, C4orf50, C5orf46, C6, C6orf132, C6orf58, C7, C8orf34, C9, CA12, CA3, CA9, CAB39L, CABP1, CABP7, CACHD1, CACNA1C, CACNA1H, CACNA2D3, CACNA2D4, CACNG7, CACNG8, CADM1, CADM2, CADM4, CAMK1G, CAMK4, CAMSAP3, CARD10, CARMIL2, CARNS1, CASKIN1, CASP5, CASQ1, CATSPER1, CBLN1, CBLN4, CBX2, CBX8, CCDC102B, CCDC141, CCDC148, CCDC181, CCDC188, CCDC33, CCDC42, CCDC80, CCDC81, CCDC88C, CCDC9B, CCIN, CCK, CCKAR, CCKBR, CCL11, CCL14, CCL16, CCL18, CCL19, CCL22, CCL26, CCL3, CCL3L1, CCL4, CCL4L2, CCL7, CCN1, CCN4, CCNE1, CCR1, CCR2, CCR3, CCR5, CCR6, CCR7, CCR9, CD109, CD177, CD19, CD2, CD22, CD226, CD247, CD27, CD28, CD300C, CD300E, CD300H, CD300LB, CD300LF, CD3D, CD3E, CD3G, CD48, CD5, CD52, CD6, CD69, CD7, CD70, CD72, CD74, CD79A, CD80, CD83, CD84, CD8A, CD93, CD96, CDC6, CDC7, CDCA2, CDCA7, CDCP1, CDH19, CDH20, CDH22, CDH6, CDHR1, CDHR4, CDKL2, CDKN1C, CDKN2A, CDKN2B, CDKN3, CEACAM20, CEACAM21, CEBPB, CEBPD, CELF5, CEMIP, CENPK, CENPV, CEP55, CERS1, CERS4, CETP, CFAP100, CFAP210, CFAP52, CFAP91, CFD, CFI, CGB7, CGREF1, CH25H, CHAC1, CHAD, CHADL, CHD5, CHEK1, CHGA, CHI3L1, CHIA, CHIT1, CHL1, CHODL, CHRDL2, CHRM3, CHRNA1, CHST1, CHST9, CHSY3, CIBAR2, CIDEA, CIDEC, CILP2, CKM, CKMT1B, CKMT2, CLC, CLCN1, CLDN10, CLDN11, CLDN14, CLDN5, CLEC1A, CLEC4C, CLEC4D, CLEC5A, CLGN, CLSPN, CMA1, CMKLR2, CMTM5, CMYA5, CNGA1, CNGA3, CNNM1, CNR2, CNTFR, CNTN1, CNTN3, CNTN5, CNTNAP4, COBL, COCH, COL10A1, COL11A1, COL11A2, COL12A1, COL17A1, COL1A1, COL1A2, COL28A1, COL2A1, COL3A1, COL4A1, COL4A2, COL4A3, COL4A4, COL5A1, COL5A2, COL5A3, COL6A6, COL8A1, COL9A1, COL9A2, COL9A3, COMP, CORO2B, COX6B2, COXFA4L2, COXFA4L3, CPA4, CPA6, CPAMD8, CPEB1, CPN2, CPNE4, CPNE6, CPNE7, CPZ, CR1, CR2, CRABP2, CRB1, CREB3L1, CREG2, CRHBP, CRLF1, CRTAC1, CRTAM, CRYAB, CRYBG1, CRYM, CSDC2, CSF3, CSRNP1, CST2, CST7, CTH, CTHRC1, CTNNA3, CTSB, CTSE, CTTNBP2, CTXN1, CTXND1, CXCL12, CXCL13, CXCL14, CXCL2, CXCL5, CXCL6, CXCR1, CXCR2, CXCR5, CXXC4, CYGB, CYP11A1, CYP26A1, CYP26B1, CYP26C1, CYP27B1, CYP27C1, CYP2J2, CYP39A1, CYP4B1, CYP4F11, CYP4F12, CYYR1, DACH1, DACT3, DAPK2, DCANP1, DCBLD1, DCC, DCSTAMP, DCT, DDIT4, DDIT4L, DEFA3, DEFB132, DENND1C, DENND2A, DERL3, DEUP1, DGAT2, DGKI, DHCR7, DIAPH3, DIO2, DIRAS1, DLG2, DLGAP5, DLL3, DLL4, DLX1, DLX2, DLX3, DLX4, DLX5, DLX6, DMP1, DMRT3, DMRTA1, DNAAF1, DNAH14, DNAH17, DNAH9, DNAI7, DNAJC22, DNAJC5B, DNAJC5G, DNER, DOCK10, DOCK3, DOK3, DOK6, DOK7, DPP4, DPY19L2, DPYS, DRAXIN, DRC1, DRC5, DSC3, DTHD1, DTL, DTX1, DUSP1, DUSP2, DUXA, DYNLRB2, DYNLT5, E2F2, E2F7, E2F8, EBF2, ECE2, ECHDC2, ECRG4, EDNRA, EFCC1, EFHD1, EFNA2, EFNB3, EGLN3, EGR1, EGR2, EGR3, EHBP1, EHF, ELAPOR1, ELAPOR2, ELAVL4, ELFN1, ELMOD1, ELOVL7, EMILIN2, EMILIN3, EN1, ENHO, ENPEP, ENPP1, ENPP2, ENPP5, ENTPD1, ENTPD2, ENTPD3, ENTPD7, EOMES, EPB41L4B, EPB42, EPHA1, EPHA7, EPHB6, EPHX2, EPHX4, EPS8L1, EPYC, ERBB3, ERC2, ERFE, ERICH2, ERMN, ESM1, ESR1, EVA1A, EVI2B, EVX1, EXO1, EXOC3L1, EXTL1, EYA1, EYA4, F10, F12, FABP4, FAIM2, FAM107A, FAM110B, FAM111B, FAM124B, FAM131C, FAM135B, FAM149A, FAM162B, FAM163A, FAM163B, FAM167B, FAM169A, FAM181B, FAM184A, FAM20A, FAM241B, FAP, FASLG, FAT1, FBP1, FBP2, FBXL16, FBXL22, FBXO2, FBXO27, FCGBP, FCGR1A, FCGR2A, FCGR3A, FCGR3B, FCMR, FCN2, FCN3, FCRL1, FCRL2, FCRL3, FCRL5, FCRLA, FER1L6, FFAR3, FGF1, FGF12, FGF22, FGF23, FGFBP2, FGFR4, FHAD1, FHL2, FIBCD1, FJX1, FKBP11, FKBP5, FLRT1, FLT4, FMN2, FMO3, FN1, FN3K, FNDC1, FNDC10, FNDC7, FOLH1, FOLR1, FOLR3, FOS, FOSB, FOSL2, FOXA2, FOXA3, FOXD3, FOXL2, FOXO6, FOXP2, FOXS1, FPR2, FREM1, FRRS1L, FRZB, FSHR, FUT7, FXYD1, FXYD3, FYB1, FZD9, G0S2, GABRD, GABRP, GABRR1, GAD1, GADD45B, GADD45G, GAL, GALNT3, GALNT5, GALNT6, GAP43, GATA4, GATA5, GATA6, GBP5, GBX2, GCSAM, GDF1, GDF3, GFI1, GFPT2, GFRA1, GFRA3, GIMAP4, GIMAP7, GIPC3, GIPR, GJA3, GJA9, GJB2, GKAP1, GLB1L2, GLB1L3, GLDN, GLIS1, GLYAT, GNG8, GNLY, GOLGA7B, GOLT1A, GPAM, GPBAR1, GPC5, GPD1, GPHA2, GPIHBP1, GPLD1, GPM6A, GPR141, GPR142, GPR15, GPR160, GPR18, GPR21, GPR25, GPR27, GPR37L1, GPR4, GPR55, GPR65, GPR68, GPR78, GPR83, GPR84, GPR85, GPR88, GPRC5A, GPRIN1, GPRIN3, GPT, GPX3, GPX8, GRAP, GRAPL, GREB1L, GREM1, GRHL2, GRIA2, GRID2, GRIK2, GRIK3, GRIK5, GRIN2C, GRIN2D, GRIN3B, GRM1, GRM2, GRM7, GRP, GSC, GSDMC, GSG1, GSG1L, GSN, GSTA1, GSTM5, GSX2, GUCY1A2, GUCY2D, GZMA, GZMB, GZMK, H1-4, H2AC20, H4C5, HAMP, HAND2, HAP1, HAPLN2, HAPLN3, HAS2, HBE1, HBEGF, HCN2, HCRTR2, HEPACAM, HES1, HES2, HEY1, HHATL, HIF1A, HIF3A, HIGD1B, HK3, HLA-DOB, HLA-DRA, HMCN1, HMGA2, HMGCLL1, HMMR, HMOX1, HMX1, HOGA1, HOPX, HOXA1, HOXA10, HOXA11, HOXC10, HOXC4, HOXC6, HOXC9, HOXD1, HOXD10, HOXD3, HOXD4, HOXD8, HOXD9, HPCAL4, HPR, HPSE2, HR, HRH1, HRURF, HS3ST3A1, HS3ST3B1, HSD17B13, HSH2D, HTR1B, HTR6, HTR7, HTRA1, HTRA4, IBSP, ICA1L, ID1, ID2, ID4, IER2, IER3, IFI30, IFITM10, IFITM5, IFNE, IFT122, IGDCC3, IGF2BP1, IGFBP1, IGFBP2, IGFBPL1, IGFN1, IGL, IGLL5, IGSF10, IGSF11, IGSF21, IKZF1, IKZF3, IL10, IL11, IL11RA, IL13, IL17D, IL17RB, IL18RAP, IL1B, IL20RA, IL21R, IL24, IL25, IL2RB, IL33R, IL5RA, IL6, IL7R, ILDR1, INA, ING1, INHBA, INMT, INSM2, INSYN1, IP6K3, IQCJ-SCHIP1, IQCN, IQGAP3, IRF4, IRF6, IRS1, IRS2, IRX6, ISL1, ISLR2, ISM1, ITGA11, ITGA4, ITGAL, ITGAX, ITGB3, ITGB7, ITGB8, ITIH3, ITK, ITLN1, ITLN2, IZUMO2, IZUMO4, JADE1, JAG2, JAK3, JCHAIN, JPH2, JSRP1, JUN, JUNB, JUND, KANK4, KBTBD13, KCNA3, KCNE2, KCNE4, KCNH3, KCNH8, KCNIP2, KCNJ10, KCNJ15, KCNJ6, KCNK17, KCNK2, KCNK7, KCNN1, KCNN2, KCNN4, KCNQ3, KCNS2, KCTD4, KCTD8, KDELR3, KDR, KIAA0040, KIAA0408, KIAA1217, KIF1A, KIF5C, KIF6, KIR2DL4, KIRREL2, KISS1, KLB, KLF14, KLF15, KLF17, KLF2, KLF4, KLHDC7B, KLHDC8A, KLHL14, KLHL32, KLHL38, KLHL6, KLK1, KLK4, KLRB1, KLRC2, KLRC3, KMO, KRT14, KRT15, KRT16, KRT17, KRT18, KRT222, KRT34, KRT5, KRT72, KRT74, KRT79, KRT80, KRT81, KRT86, KRT9, KRTAP5-10, KYNU, LAMB4, LAMC3, LAMP3, LAPTM5, LARGE2, LAX1, LCK, LCN12, LCNL1, LEMD1, LGALS12, LGALS4, LGI1, LGI2, LGI4, LHB, LHCGR, LHX2, LHX6, LILRA5, LILRB1, LILRB3, LILRB4, LIN7A, LINGO4, LIPE, LIPG, LIPN, LMNB1, LMO1, LMO3, LMO4, LMX1B, LNP1, LOC102723407, LOC102724428, LOC102724971, LONRF2, LOXHD1, LOXL2, LPL, LRCOL1, LRFN5, LRG1, LRP1B, LRRC10B, LRRC15, LRRC24, LRRC32, LRRC38, LRRC8E, LRRIQ1, LRRN1, LRRTM4, LSP1, LTB, LTBP4, LTF, LUM, LVRN, LY6H, LY9, LYPD1, LYPD6, LYZ, MAB21L1, MACC1, MACROD2, MAFF, MAG, MAL, MAL2, MAP2K6, MAP3K7CL, MAPK13, MAPK4, MAPK8IP2, MAPT, MARCHF1, MARCHF4, MAS1, MASP1, MAT1A, MATK, MATN2, MB, MC4R, MCAM, MCEMP1, MCHR1, MCM10, MCTP1, MCTP2, MDH1B, MEIKIN, MELK, MEPE, MFAP5, MFSD12, MFSD6L, MGST1, MINAR2, MIOX, MISO1, MKI67, MLXIPL, MMP1, MMP10, MMP11, MMP12, MMP13, MMP19, MMP25, MMP7, MMP8, MMP9, MOBP, MOXD1, MPPED1, MPPED2, MPZ, MRAP, MRGPRE, MS4A1, MS4A14, MS4A3, MS4A6E, MSL3B, MSMP, MSR1, MT1A, MT1E, MT1M, MT1X, MT2A, MTARC1, MTCL3, MTURN, MTUS2, MUC3A, MUSK, MUSTN1, MYBL2, MYBPH, MYC, MYEOV, MYH14, MYH7, MYH7B, MYL10, MYL7, MYLK2, MYLK3, MYO10, MYO1G, MYO5C, MYO7A, MYOC, MYOT, MYOZ2, MYRFL, MZB1, N4BP3, NAALAD2, NAGS, NANOS1, NAP1L5, NBEA, NCAM1, NCMAP, NCOR2, NCR3, NDRG2, NDST3, NECAB1, NECTIN4, NEGR1, NEK2, NELL2, NFE2, NFIA, NFIL3, NFKBIA, NFKBIZ, NGF, NHERF4, NIBAN3, NIPAL1, NIPAL4, NKAIN2, NKAIN4, NKG7, NKX3-2, NKX6-1, NLGN1, NLRC3, NLRP2, NMNAT3, NNAT, NOD2, NOTCH3, NOTCH4, NPAS3, NPFFR1, NPY, NPY1R, NPY2R, NPY5R, NQO1, NR2F2, NR4A1, NR4A2, NR4A3, NR5A2, NRAP, NRARP, NRG2, NRIP2, NRIP3, NRSN1, NRTN, NRXN2, NT5C1A, NTM, NTS, NUAK2, NUP210, NWD1, NXPE4, NXPH4, NYAP1, OBP2A, OCA2, OCSTAMP, ODAM, OIT3, OLFM2, OLFML2A, OLIG1, OPN4, OR51E1, OR51E2, OSBPL3, OSCAR, OSM, OSTN, OXTR, P2RX5, P2RX6, P2RY14, P2RY6, P4HA3, PADI1, PAEP, PALS2, PAQR6, PARP15, PAX5, PAX7, PCDH1, PCDH17, PCDH20, PCDH9, PCK1, PCLAF, PCP2, PCSK2, PCSK9, PDCD1, PDE3B, PDE4B, PDE4C, PDE4D, PDE6G, PDIA5, PDK4, PDLIM4, PDPN, PDZRN4, PEBP4, PEG10, PER1, PF4V1, PGA3, PGA5, PGAP4, PGBD5, PGF, PGM2L1, PHACTR3, PHF21B, PHGDH, PHLDA2, PHOX2A, PHYHD1, PI15, PID1, PIK3AP1, PIK3R6, PKD1L1, PKD1L2, PKDCC, PKIA, PKP1, PKP2, PKP3, PLA2G2D, PLAAT5, PLAC8, PLAU, PLCE1, PLCH1, PLCXD3, PLD5, PLEK2, PLEKHA6, PLEKHB1, PLEKHG1, PLEKHG4B, PLEKHG6, PLEKHN1, PLEKHS1, PLIN1, PLIN4, PLIN5, PLLP, PLOD2, PLPP3, PLPP4, PLVAP, PLXNA4, PLXNC1, PMCH, PMFBP1, PMP2, PNMA8B, PNMA8C, PNMT, PNOC, PNRC1, PODN, PON3, POPDC3, POSTN, POU2AF1, POU2AF3, POU2F2, PPARG, PPBP, PPP1R14C, PPP1R15A, PPP1R1A, PPP1R1B, PPP1R9A, PRCD, PRF1, PRG4, PRIMA1, PRKAR2B, PRKCQ, PRKG2, PRLR, PRMT8, PRND, PRODH, PROK1, PROK2, PRSS2, PRSS21, PRSS22, PRSS23, PRSS3, PRSS35, PRSS50, PRTFDC1, PSD, PTCRA, PTF1A, PTGDS, PTGER1, PTGER2, PTGER3, PTGS2, PTN, PTP4A3, PTPN13, PTPN22, PTPN5, PTPN7, PTPRC, PTPRCAP, PTPRN, PTPRQ, PXDNL, PYCR1, PYHIN1, QPRT, RAB19, RAB3B, RAB3C, RAC2, RAI14, RALYL, RAMP1, RANBP3L, RAPSN, RASAL2, RASAL3, RASD1, RASD2, RASGRF2, RASGRP1, RASGRP3, RASSF6, RBKS, RBM11, RBMS3, RBP1, RBP4, RD3, RELL2, RELN, RFX8, RGR, RGS1, RGS17, RGS2, RGS22, RGS4, RGS5, RGS6, RGS7BP, RGS9, RHAG, RHBDL2, RHOB, RHOBTB3, RHOH, RHOU, RIC3, RIMBP2, RIMBP3, RIMBP3B, RIMBP3C, RIMS4, RNASE10, RND2, RNF122, RNF157, RNF182, RNF183, ROPN1B, RORB, ROS1, RPE65, RPRML, RPTN, RRM2, RSPO1, RUBCNL, RUFY4, RUNX1, RUNX2, RXFP1, RXRG, S100A1, S100A8, S100A9, S100B, S1PR2, S1PR4, S1PR5, SACK1D, SALL3, SAMD10, SAMD12, SAMD14, SAMD3, SBSN, SCARA5, SCD, SCG2, SCGN, SCHIP1, SCIN, SCML4, SCN11A, SCN7A, SCUBE1, SCUBE3, SDC1, SDS, SEL1L3, SELENBP1, SEMA3D, SEMA3G, SEMA5B, SEMA6B, SEMA7A, SERINC2, SERPINA1, SERPINA11, SERPINE1, SEZ6L2, SFRP1, SFRP5, SGCE, SGO1, SGSM1, SH2D1B, SH2D3A, SH2D3C, SH3RF2, SHC4, SHD, SHISA6, SHISA9, SHISAL1, SHOX2, SIGLEC15, SIGLEC7, SIK1, SIPA1L2, SIRPG, SIT1, SKA3, SLA2, SLAIN1, SLAMF1, SLAMF6, SLAMF7, SLAMF8, SLAMF9, SLC11A1, SLC12A8, SLC16A10, SLC16A12, SLC16A3, SLC16A6, SLC16A9, SLC17A9, SLC18A3, SLC19A2, SLC19A3, SLC1A1, SLC1A7, SLC20A1, SLC22A2, SLC22A5, SLC24A2, SLC25A18, SLC25A25, SLC25A48, SLC26A5, SLC26A7, SLC27A6, SLC28A3, SLC2A4, SLC2A5, SLC30A2, SLC35F1, SLC38A11, SLC38A4, SLC39A8, SLC44A3, SLC46A2, SLC4A10, SLC4A11, SLC52A3, SLC5A4, SLC5A5, SLC6A17, SLC6A20, SLC6A3, SLC6A4, SLC6A6, SLC7A10, SLC7A14, SLC7A2, SLC7A4, SLC9C2, SLCO5A1, SLITRK3, SLITRK5, SLN, SLPI, SMAGP, SMKR1, SMTNL2, SNAP25, SNAP91, SNCB, SNTA1, SNTG2, SNX10, SNX20, SNX31, SOCS2, SOCS3, SOHLH2, SORCS1, SOST, SOWAHA, SOX10, SOX11, SOX15, SOX17, SOX2, SOX6, SP140, SP5, SP7, SPAG4, SPATA12, SPIB, SPIC, SPINK1, SPMIP5, SPNS2, SPOCD1, SPOCK1, SPOCK2, SPOCK3, SPON1, SPP1, SPRED3, SPRY2, SPTBN4, SPTBN5, SPX, SRCIN1, SSUH2, ST14, ST18, ST3GAL5, ST8SIA4, STAC, STAP1, STAR, STATH, STC1, STEAP1, STK32A, STK33, STMN2, STON2, STOX1, STRIP2, STX1A, STYK1, SUCNR1, SUGCT, SULF1, SULT1A2, SULT1B1, SULT1C4, SULT1E1, SVOPL, SYBU, SYN2, SYPL2, SYT12, SYT13, SYT3, SYT5, SYT6, SYT8, SYTL1, TAC1, TACR1, TACR2, TAFA2, TAGLN3, TARP, TBC1D10C, TBC1D2, TBX1, TBX20, TBX21, TBXA2R, TCAP, TCF15, TCF21, TCHH, TCL1A, TDO2, TEAD4, TENM3, TENM4, TES, TESMIN, TF, TFF3, TFPI2, TFR2, TGFA, TGFBI, TGFBR3, THBS2, THEM5, THEMIS, THRB, THRSP, THY1, TICRR, TIFAB, TIGAR, TIGIT, TIMD4, TIMP4, TIPARP, TIPE1, TJP3, TLCD4, TLL1, TLN2, TLR10, TLR6, TM4SF18, TM4SF19, TM7SF2, TMC4, TMC7, TMEFF2, TMEM100, TMEM102, TMEM132A, TMEM132C, TMEM156, TMEM158, TMEM163, TMEM171, TMEM200A, TMEM215, TMEM229A, TMEM238L, TMEM252, TMEM255B, TMEM26, TMEM38A, TMEM51, TMEM52, TMEM52B, TMEM61, TMEM74B, TMEM92, TMIGD2, TNC, TNFAIP6, TNFRSF10C, TNFRSF11B, TNFRSF12A, TNFRSF13B, TNFRSF13C, TNFRSF17, TNFRSF18, TNFRSF4, TNFSF10, TNFSF11, TNFSF15, TNFSF4, TNIP3, TNN, TNNC1, TNNI2, TNNT1, TNNT2, TNR, TNS4, TOGARAM2, TP53I11, TP73, TPD52L1, TPRG1, TPX2, TRAF3IP3, TRARG1, TRAT1, TRDN, TREM1, TREM2, TREML1, TREML2, TRHDE, TRIM63, TRPC4, TRPC6, TRPM3, TRPV4, TSGA10IP, TSPAN11, TSPAN15, TSPAN19, TSPAN2, TSPAN8, TTC16, TTC22, TTC24, TTK, TTLL6, TTPA, TTYH1, TUBB2B, TUBB3, TUBB4A, UBASH3A, UBASH3B, UBE2T, UCMA, UCN2, UGT8, UHRF1, ULBP1, ULBP2, UNC5A, UPP2, USP2, USP44, UST, UTS2R, VASH2, VAX2, VCAM1, VDR, VEPH1, VIPR1, VIPR2, VIT, VMO1, VNN2, VPREB3, VSIG2, VSNL1, VSTM1, VSX1, VTN, VWA5B2, VWF, WDR17, WDR38, WFIKKN2, WIF1, WNK4, WNT1, WNT10A, WNT10B, WNT16, WNT4, WNT5B, WNT7B, WSCD1, XCR1, XKR4, YBX2, ZAP70, ZBP1, ZBTB16, ZBTB8B, ZC3H12A, ZFAND5, ZFP36, ZFP36L1, ZFP36L2, ZNF331, ZNF366, ZNF385B, ZNF385C, ZNF385D, ZNF395, ZNF560, ZNF648, ZNF683, ZNF750, ZNF831, ZNF853, ZNF93, ZPLD1

Column: mmc2.xls-ST2-Unnamed_2
Genes (86): ADGRD2, ADRB1, AGTR1, ALDH1A1, ALDH1L1, ALDH2, ANGPT2, APELA, APOA1, ASPNAT, ATP1A2, BAIAP2L1, BTG2, C2orf72, CCK, CDKL2, CHADL, CNTFR, COBL, COL4A3, COL9A1, CR2, CSRNP1, CTHRC1, CTXND1, CXCL5, EGR1, EGR3, ENPEP, ENTPD2, EPB41L4B, FAP, FCGR1A, FN1, FOXD3, FXYD3, GPM6A, GPR68, GREB1L, HAP1, HOXD9, IER2, IGSF10, IL21R, IP6K3, IRS2, JUNB, KCNJ6, KLF15, KRT16, LCN12, LRP1B, LRRC8E, LYPD6, MAS1, MMP11, MRAP, MT1M, MUC3A, MYLK3, MYOC, NPY, NR4A1, NR4A2, NR4A3, NR5A2, PCSK2, PDK4, PLCH1, PLD5, PLEKHS1, PRLR, PTGDS, RELN, SCG2, SLC16A9, SLC35F1, SLITRK5, TDO2, THBS2, THY1, TIMP4, TM7SF2, TNC, TTYH1, ZFP36

Column: mmc2.xls-ST5-Unnamed_1
Genes (139): ADCYAP1R1, ADGRD2, ADIPOQ, AMPD1, APOC2, AQP4, AQP7, AQP9, ASTN1, ATP1A2, ATP1A4, ATP6V0D2, AZGP1, B3GALT1, BHLHA15, C4BPA, C6, CA9, CABP7, CADM2, CBLN4, CCK, CCL11, CCL7, CD79A, CHST9, CIDEA, CIDEC, CLDN14, CNTFR, CNTN1, COCH, COL10A1, COL11A1, COL6A6, COL9A1, COXFA4L3, CPAMD8, CPN2, CTXND1, CXCL5, CYP26A1, CYP4B1, DCSTAMP, DEFB132, DLL4, DMRT3, ENTPD2, ERBB3, ESM1, FCRL1, FCRL2, FCRL5, FLRT1, FLT4, FOXD3, FRRS1L, FXYD3, GABRD, GFRA3, GJB2, GLYAT, GPD1, GPIHBP1, GPR37L1, GRID2, GRP, GSDMC, GZMB, HEPACAM, HHATL, HOXD1, HOXD10, HOXD3, HOXD4, HOXD8, HOXD9, IBSP, IFITM5, IGLL5, JCHAIN, KCNJ6, KLB, KLK4, LOC102723407, LOC102724971, LY6H, LYPD6, MEPE, MMP1, MMP12, MMP13, MMP7, MMP9, MYBPH, MYOC, MZB1, NDST3, NNAT, NRSN1, PCK1, PCSK2, PLCH1, PLD5, PLIN1, PLIN4, PLIN5, PMP2, PNOC, POU2AF1, PPBP, PPP1R1A, PPP1R1B, PRND, RAB3B, RAB3C, RASSF6, RUFY4, SLAMF9, SLC28A3, SLC38A4, SLC6A20, SLC6A3, SLITRK3, SORCS1, SOX10, SP7, SPP1, SULT1E1, SYT13, TCF15, TCL1A, THRSP, TM4SF19, TMEM132C, TNFRSF17, TRARG1, UNC5A, WNT7B

Column: mmc2.xls-ST10-Unnamed_1
Genes (213): ADAM12, ADAM19, ADAMTS12, ADAMTS5, ADAMTS9, ADGRB3, ADGRE3, ADGRG3, ADORA2A, AKR1C2, ANLN, ANXA6, AQP9, ARL2, ARSI, ASPM, ATP2A2, AURKA, BCL2A1, BDKRB1, BIRC5, BRINP3, BUB1, BUB1B, CA12, CALCA, CBL, CBX2, CCDC117, CCL11, CCL20, CCL24, CCL7, CCNB2, CCND2, CCNE2, CCNF, CCR3, CD300E, CD81, CDCA8, CEACAM3, CES4A, CFAP410, CLSPN, CNOT6, COL22A1, COL27A1, COL4A1, COL4A2, COL7A1, CSF3, CSF3R, CSNK1G1, CXCL1, CXCL5, CXCL6, CXCL8, CXCR1, CXCR2, CXXC4, DCLK2, DDX52, DIAPH3, DLGAP5, DNAH17, DPP7, DTL, DYNC1I1, EEF1A2, EHD3, ENC1, ENTPD7, EREG, ERFE, ERRFI1, EXOG, EZH2, FAM131B, FFAR2, FOXM1, FOXP2, FPR2, GLT1D1, GTSE1, HAS3, HCAR2, HCAR3, HJURP, ID2, IDH2, IL11, IL1A, IL1B, IL1R2, IL1RN, IL24, IL6, INSR, ITM2B, KCNJ15, KIF15, KIF20A, KIF23, KIF2C, KIFC1, KLF4, KNL1, KPNA2, KPNB1, LAMB3, LBP, LIF, LIMK2, LIPG, LIPN, LMNB1, LMO3, LOXL2, LRATD2, LRG1, LSM11, LYZ, MAD2L1, MARCHF3, MCEMP1, MCHR1, MELK, MEX3A, MKI67, MLEC, MMP1, MMP25, MMP3, MSC, MT1F, MT1G, MT1H, MXD1, MYBL2, MYH7, MYOF, NAV1, NCAPD3, NCAPG, NCOR1, NEURL1B, NID1, NID2, NME3, NPPB, NR4A1, NR4A2, NSD2, ODAD3, OGFOD3, OSM, PBK, PCDH10, PCDH9, PGS1, PI15, PLA1A, PLA2G7, PLEKHA8, PLOD2, PMCH, PNMT, PPBP, PPIF, PRC1, PROK2, PTPRN, PTTG1, PTX3, RACGAP1, RANBP17, RRM2, S100A13, SAA2, SAMD14, SAPCD2, SAV1, SCN1B, SDS, SGPL1, SLC26A2, SLC35E3, SLC45A3, SMARCC1, SMC6, SOCS1, SOD2, SOX4, SPAG5, SPOCD1, SSH1, STC1, STC2, TM6SF2, TMEM132A, TMEM204, TNFSF15, TOP2A, TPX2, TREML2, TRIP13, UCN2, VEGFB, WNT5A, YEATS2, ZNF697, ZNF98

Column: mmc2.xls-ST13-Unnamed_1
Genes (90): A2M, ADCY1, ADGRB3, ADH1A, ALDH1L1, ANGPTL2, ANKRD29, ANO3, APOD, ATRN, BNC1, BST2, C14orf132, CD302, CHCHD10, CHST6, CITED2, CLEC3A, CNBP, DAB1, DSC3, EBI3, ECH1, ENTPD4, EPAS1, EPS8, FGF9, FNDC1, FRMD3, GADD45A, GLDN, GMCL1, GREB1, GRIA1, GSTA1, GYPC, HRH1, HUNK, IGF1, INMT, ITGA8, KLF17, LEP, LGR5, LMO3, LRP1B, MFN1, MINDY4, MMP24OS, MRPL9, MRPS27, MSL1, MYO19, MYO5B, NEFH, NGF, NLRP2, NOS1, NPR3, NR1H4, NR6A1, NRL, NT5DC1, PDGFD, PID1, PIRT, PLEKHG4, PODN, PPFIA4, PRR29, RAMP1, RARRES2, RNF228, ROBO2, RORB, RPL14, RPL36, RTF2, SCD5, SCX, SEMA3C, SLC5A12, SMKR1, TMEM205, TMEM229A, TTLL4, UBA2, VGLL3, YJU2, ZNF385B
